Paper: PMC4152149
Gene lists read by software from the paper's tables and supplementary files (Rummagene). Names were converted to human gene symbols, whatever the organism studied; row order is not kept.

Column: pone.0104692.s003.docx-0-Ion_Channel_Subunits
Caption: resulted in a ≥ twofold increase or decrease in mRNA expression (Fig. 1A, B; **Table S2**)  Changes in ion channel mRNA expression upon PBMC stimulation with PHA-L.(DOCX)  Click here for additional data file
Genes (21): TRPM7 KCMF1 CACNA1C CLCN3 SCN11A KCNAB2 HCN2 KCNQ2 KCNN4 CLCN7 KCNA3 STIM1 KCNJ2 KCNMA1 TRPV2 CLNS1A TRPV1 TRPC4AP KCNMB1 CACNA1E KCNG3

Column: pone.0104692.s002.docx-3-DPPX
Caption: expression of 188 subunits of cell surface ion channels with a custom-made oligonucleotide-based array (**Table S1**)  List of ion channel subunits probed on custom-made oligonucleotide array.(DOCX)  Click here for additional data file
Genes (10): KCNA3 KCNA5 KCNA1 KCNA4 KCNAB1 KCMF1 KCNA7 KCNA2 KCNA6 KCNA10

Column: pone.0104692.s002.docx-3-KCNAB2
Genes (10): KCNAB3 KCND2 KCNB1 KCND1 KCNC2 KCND3 KCNC3 KCNC1 KCNB2 KCNC4

Column: pone.0104692.s002.docx-3-KCNE1
Genes (10): KCNE3 KCNE4 KCNG4 KCNG2 KCNH1 KCNE2 KCNE5 KCNF1 KCNG1 KCNG3

Column: pone.0104692.s002.docx-3-KCNH2
Genes (8): KCNH4 KCNIP3 KCNH6 KCNH5 KCNH7 KCNIP2 KCNH8 KCNH3

Column: pone.0104692.s002.docx-3-KCNIP4
Genes (10): KCNJ2 KCNJ6 KCNJ3 KCNJ9 KCNJ1 KCNJ11 KCNJ8 KCNJ10 KCNJ4 KCNJ5

Column: pone.0104692.s002.docx-3-KCNJ12
Genes (10): KCNJ16 KCNJ13 KCNK6 KCNJ15 KCNK2 KCNK3 KCNK5 KCNK1 KCNJ14 KCNK4

Column: pone.0104692.s002.docx-3-KCNK7
Genes (10): KCNK17 KCNMB1 KCNMB2 KCNK15 KCNMA1 KCNK10 KCNK13 KCNK9 KCNK16 KCNK12

Column: pone.0104692.s002.docx-3-KCNMB3
Genes (10): KCNN4 KCNQ2 KCNN1 KCNN2 KCNMB4 KCNN3 KCNQ4 KCNQ1 KCNQ3 KCNQ5

Column: pone.0104692.s002.docx-3-KCNRG
Genes (7): KCNS3 KCNT1 KCNV1 KCNS1 KCNV2 KCNU1 KCNS2
